Paper: PMC6527860
Gene lists read by software from the paper's tables and supplementary files (Rummagene). Names were converted to human gene symbols, whatever the organism studied; row order is not kept.

Column: main.nxml--Gene
Caption: Jude Children's Research Hospital have implicated a variety of genetic factors in corticosteroid-induced osteonecrosis (**Table 6**)  Overview of genetic factors associated with corticosteroid-induced osteonecrosis. Variant support was defined as follows: Replication = identification of the same association in multiple (≥2) independent cohorts. Mechanistic support = Contextualization of the gene in question with corticosteroid pharmacokinetics, pharmacodynamics or bone development. Pathway = multiple significant associations in the same biological pathway. Experimental = in vitro evidence that the variant alters the functionality of the respective gene productReplicationVDRTYMSSERPINE1ACP1GRIN3AGRIK1BCL2L11rs724710(I155I)
Genes (7): ACP1 BCL2L11 GRIK1 GRIN3A SERPINE1 TYMS VDR
